Source: Rummagene, which extracts columns of genes from supplementary tables. Genes are given as human symbols even where the study used another organism, and not in the table's order.

Genes (13): ADARB2, ANKRD13A, ARHGEF7, C1QL1, DDAH1, HTRA3, IL12B, MAP9, MYOD1, NEUROG1, OTX2, PSMC1, SH3BGRL2
Column: ijms-21-02908-s001.xlsx-Table_S3-Unnamed_10
Caption: Click here for additional data file

Paper: PMC7215369
